Paper: PMC8027662
Gene lists read by software from the paper's tables and supplementary files (Rummagene). Names were converted to human gene symbols, whatever the organism studied; row order is not kept.

Column: 41598_2021_87219_MOESM1_ESM.docx-0-Gene
Caption: set of QQ plots for the SMR test statistic are shown in Supplementary Figs. **S1**  Supplementary Information
Genes (89): AKT3 ALMS1 ANKRD45 ARL6IP4 ASAP1 BAK1 BTN2A1 BTN3A1 BTN3A2 BTN3A3 CALN1 CDIP1 CDK2AP1 CLCN3 CNNM2 COG8 CUL3 CYP2D6 DCLK3 DDHD2 ELAC2 EMB FAM114A2 FSHB GATAD2A GID4 GIGYF1 GNL3 H4C11 H4C8 HAPLN4 HLA-DPA1 IK IP6K3 ITIH4 JRK KCNN3 LSM1 MAPK3 MARS2 ME1 MED30 MPPED2 MRM2 MRPS21 NAGA NAT8 NDFIP2 NDUFA2 NEK4 OR2B8 PCCB PCDHA3 PCDHA7 PCDHA8 PCNX1 PDF PHETA2 PLCL1 PRSS35 PTPRU RFTN2 RGS6 RPS17 SDCCAG8 SETD6 SF3B1 SFMBT1 SMIM45 SNAP91 THOC7 TOM1L2 TSNARE1 TSSK6 TYW5 WDR73 XPNPEP3 YPEL3 ZBTB22 ZC3H7B ZKSCAN3 ZKSCAN8 ZNF165 ZNF184 ZNF391 ZSCAN16 ZSCAN23 ZSCAN29 ZSCAN31
